Paper: PMC6670195
Source: Rummagene, which extracts columns of genes from supplementary tables. Genes are given as human symbols even where the study used another organism, and not in the table's order.

Column: 13075_2019_Article_1961.nxml--Gene
Caption: saliva, FCN1, is a pattern-recognition receptor involved in innate immunity and complement activation (Table **6**)  Highly upregulated proteins in EVs isolated from stimulated whole saliva of pSS patientsCD44MVPNGALFCN1ANXA4
Genes (5): CD44 ANXA4 MVP LCN2 FCN1
